Paper: PMC12881219
Source: Rummagene, which extracts columns of genes from supplementary tables. Genes are given as human symbols even where the study used another organism, and not in the table's order.

Column: CGE-109-529-s001.xlsx-S5_homozygous_deletions-Unnamed_10
Genes (32): ANKRD36, ARFGEF2, BBS4, BBS5, CA5A, CATSPER2, CFAP52, CLCNKB, CNTNAP2, CPS1, CRPPA, CSPP1, CTNNA2, DEAF1, DIS3L2, ERCC5, FANCA, GBA1, HFM1, IL10RA, LAMA2, NPHP1, OTOA, PNPT1, SAMHD1, SLC7A7, SMN1, SPTBN4, TMEM38B, TNFRSF11A, TRPM1, VPS13B
